Paper: PMC4856960 (part 2 of 4)
Gene lists read by software from the paper's tables and supplementary files (Rummagene). Names were converted to human gene symbols, whatever the organism studied; row order is not kept.

Column: supp_gkv1471_nar-01762-z-2015-File013.xlsx-Overlap_siE2F7_siE2F78_array-Unnamed_18
Caption: SUPPLEMENTARY DATA
Genes (226): AAK1 ABHD15 ABHD17C ABLIM1 ABRA ACACA ACAT1 ACOX1 ACTL6B ADGRL2 AK2 AKAP13 ALPK2 AMY1B ANKRD10 ANP32A AOX1 AP3M1 AQR ARHGAP45 ARHGEF40 ARL5A ASNS ASPH ATXN8 BCL3 BFSP1 BICD1 BLOC1S2 C1RL CACNA1I CAT CCNYL1 CD2AP CDCA4 CDON CEP20 CHCHD7 CHN2 CHRDL2 CIPC CISD3 CKAP2 CLASP1 CMKLR2 CMTM6 CNOT7 COL1A1 COL5A1 CPS1 CTDSPL CXADR CXCR4 CYBRD1 DNAH14 DOCK5 DOK3 DST EEF1AKMT2 EIF4EBP1 EIF5A2 EXOC2 FAM162A FAM53B FHL1 FLYWCH1 FUCA2 G3BP2 GABRE GCOM1 GEMIN5 GLP2R GNAS GNL3L GPR155 GPT2 GRPEL2 GTPBP10 GUF1 HACD2 HEATR5A HMGXB3 HS2ST1 HSP90AB1 HSPB7 IARS1 IDNK IFITM3 IKBIP IL17A JKAMP JMJD7 KAZALD1 KIF20B KLHL42 KLRC1 KRR1 KRT34 KY LAMTOR2 LANCL1 LDLRAD3 LGALS3 LMAN1 LMTK1 LNX2 LRP1 LRP11 LSM14A LURAP1L LYRM9 MBOAT7 MEGF9 MIA2 MIA3 MIER2 MKNK2 MKRN1 MPZL3 MSANTD4 MSI2 MT-CO1 MT2A MTHFS MYADM NAB1 NCSTN NOLC1 NOTCH2 NT5E ODC1 OSBPL5 PADI3 PALS1 PCK2 PECAM1 PGM3 PLOD2 PML POT1 PPEF1 PRB2 PRDX3 PRR7 PSCA PSME3IP1 PSME4 PTCD2 PTK2 PXDC1 QDPR RAB12 RAB5C RAP2A RAP2C RBBP6 RBM47 RFK RGS4 RGS5 RNF115 RNF141 S100A3 S100A4 SCARA5 SEC16A SEL1L SERPINB5 SERTAD3 SESN1 SH3RF1 SLC2A4RG SLC30A7 SLC35A4 SLC45A4 SLC6A15 SMN1 SMURF1 SPTBN1 SPTLC1 SREK1IP1 SRPK2 STK32B STRA6 STX17 SULF2 SUN1 TANC2 TANK TATDN3 TCFL5 TGFBI TJP2 TMEM37 TMEM50A TNFRSF10D TOR1AIP1 TOR3A TRIM58 TRIOBP TTC19 TUBB TVP23A TXNIP UGT1A6 USP47 UST VAMP7 VCL VMA22 VPS26A WDR33 YPEL2 ZBED1 ZC3H11B ZDHHC11 ZDHHC11B ZDHHC3 ZFHX3 ZMPSTE24 ZNF177 ZNF250 ZNF512 ZNF652 ZNF664 ZNF703

Column: supp_gkv1471_nar-01762-z-2015-File012.xlsx-GO_ChIP7H-7HYP_chip_list_2682_unique_official_gene_symbols; supp_gkv1471_nar-01762-z-2015-File010.xls-Genes_5kb_E2F7_Hyp-gene_name
Caption: SUPPLEMENTARY DATA
Genes (2456): AAAS AAGAB AARS1 AARSD1 AATF ABCB6 ABCD3 ABHD11 ABHD16B ABHD2 ABHD8 ABTB2 ACAA2 ACACA ACAD9 ACADVL ACBD5 ACBD6 ACD ACTL6A ACTMAP ACTN1 ACTR1B ACTRT3 ACVR2B ACYP1 ADAM15 ADAT1 ADCY6 ADGRF3 ADIRF ADK ADM ADORA1 AEN AFMID AGA AGBL3 AGFG2 AGPAT2 AGTPBP1 AGTRAP AHCY AIDA AIF1 AIFM1 AIMP2 AK2 AK7 AK8 AKAP10 AKAP12 AKR1B1 AKR7A2 AKT1 AKT2 AKTIP ALCAM ALDH3A2 ALDH6A1 ALDH7A1 ALDOA ALG10 ALKBH2 ALKBH6 ANAPC13 ANG ANKFY1 ANKH ANKMY1 ANKRD13B ANKRD13C ANKRD30BL ANKRD33B ANKRD37 ANKRD49 ANLN ANO6 ANP32E ANTXRL ANXA2R ANXA4 ANXA5 AP1M1 AP1S1 AP1S2 AP2S1 AP3B1 AP3D1 AP3M1 AP3S2 AP4B1 AP4M1 APEX2 APH1A APIP APOLD1 APOM APOO APRT ARG2 ARGLU1 ARHGAP1 ARHGAP10 ARHGAP17 ARHGAP33 ARHGAP4 ARHGAP45 ARHGEF16 ARHGEF26 ARID1A ARID3B ARID4A ARID4B ARK2N ARL15 ARL3 ARL5B ARL6IP6 ARMC5 ARMC7 ARRB2 ARSK ARTN ARX ASF1B ASH2L ASMTL ASNSD1 ASPHD1 ASPSCR1 ASTE1 ATAD2 ATAD3A ATAD5 ATF1 ATF2 ATF3 ATF5 ATF6B ATF7IP ATG16L2 ATG3 ATG4D ATL3 ATOSB ATP1B1 ATP1B3 ATP23 ATP2A1 ATP5F1A ATP5MC1 ATP5PD ATP6V1A ATP6V1D ATP6V1G2 ATP9A ATPSCKMT ATR ATRX AUNIP AVPI1 AXIN2 AZIN1 B2M BAD BAG3 BAG6 BAHCC1 BANF1 BANP BARD1 BASP1 BAZ1B BAZ2A BBC3 BBS4 BCKDHA BCL2L11 BCL2L12 BCL7C BCL9L BCOR BDKRB2 BHLHA9 BHLHE41 BLM BLMH BLOC1S1 BLVRB BMF BMP8B BNIP2 BOD1 BOLA1 BORCS8-MEF2B BPNT1 BRCA1 BRCA2 BRD2 BRI3 BRI3BP BRIP1 BRIX1 BRME1 BRMS1L BROX BRSK1 BSG BTAF1 BTBD10 BTD BUB3 BUD13 BYSL C11orf58 C11orf68 C12orf57 C14orf93 C19orf25 C1QTNF2 C1orf174 C1orf35 C1orf53 C1orf54 C2CD4C C2CD5 C4orf46 C5orf22 C6orf47 C8orf33 C9orf40 C9orf72 CABLES1 CACFD1 CACYBP CAD CADM4 CALCOCO1 CALM2 CALM3 CALR CAMK2N2 CAMTA1 CAND1 CANX CAP1 CARHSP1 CASKIN2 CASP2 CASP3 CASP8AP2 CATSPERG CATSPERZ CAV1 CAVIN3 CBS CBX3 CBX4 CBX5 CBX8 CC2D1A CC2D1B CCDC112 CCDC137 CCDC14 CCDC148 CCDC159 CCDC167 CCDC191 CCDC25 CCDC28A CCDC28B CCDC43 CCDC78 CCDC82 CCDC83 CCDC85C CCDC9 CCHCR1 CCL27 CCM2 CCN1 CCND1 CCNE1 CCNE2 CCNT2 CCP110 CCPG1 CCR10 CCT5 CD160 CD19 CD248 CD2BP2 CD37 CD44 CD68 CD83 CDC16 CDC23 CDC25A CDC25B CDC45 CDC6 CDC7 CDCA3 CDCA4 CDCA5 CDCA7 CDCA7L CDH15 CDH24 CDIN1 CDK2 CDK4 CDK5R1 CDK5RAP2 CDK5RAP3 CDKL1 CDKL3 CDKN1A CDKN2A CDKN2C CDKN2D CDNF CDS2 CDT1 CEBPZ CELSR1 CENATAC CENPA CENPB CENPH CENPI CENPK CENPL CENPM CENPN CENPO CENPQ CENPU CEP128 CEP152 CEP170B CEP192 CEP295 CEP350 CEP55 CEP57 CEP63 CEP78 CEP85 CEP89 CEP95 CEP97 CETN3 CFAP119 CFAP20 CFAP410 CFAP57 CFAP58 CFD CFDP1 CFL1 CGAS CHAC2 CHAF1A CHAF1B CHAMP1 CHCHD2 CHDH CHEK1 CHEK2 CHID1 CHMP1A CHN1 CHRAC1 CHST14 CHTOP CIAO2A CIC CILK1 CIRBP CISD2 CISD3 CIZ1 CKAP4 CLCC1 CLCF1 CLIC1 CLIP1 CLK2 CLN6 CLP1 CLSPN CLTCL1 CMC2 CNBP CNN2 CNNM2 CNOT1 CNOT2 CNOT4 CNOT7 CNOT9 CNP CNPY3 CNPY4 CNST CNTD1 CNTLN CNTNAP1 COA3 COG1 COG4 COL1A1 COL25A1 COL5A3 COLGALT1 COMMD4 COPS3 CORO1A CORO6 CORO7 COX14 COX17 COX8A COXFA4L2 CPEB3 CPLANE1 CPNE7 CPT2 CRABP2 CREB3L4 CREBRF CREBZF CRIP2 CRYM CSNK2B CSRP1 CSTF2T CSTF3 CTC1 CTCF CTDSPL2 CTF1 CTNNA1 CTTN CUL3 CUL4B CUTA CUX1 CWC27 CXorf58 CYB561A3 CYB5B CYCS CYP1B1 CYP46A1 CYREN CYRIB DAGLB DAND5 DARS1 DARS2 DAXX DBF4 DBNDD1 DBP DBR1 DCAF1 DCAF15 DCAF4 DCAKD DCK DCLK2 DCLRE1A DCLRE1B DCLRE1C DCP2 DCPH1 DCTPP1 DCUN1D4 DDA1 DDAH1 DDAH2 DDB2 DDIAS DDRGK1 DDX11 DDX17 DDX20 DDX23 DDX24 DDX3X DDX46 DDX5 DDX50 DDX55 DDX60 DEK DENND3 DENND4A DENND5A DEPDC5 DEPTOR DERA DERL2 DERL3 DGCR6 DGCR8 DGKH DHCR7 DHDDS DHFR DHFR2 DHPS DHRS7B DHTKD1 DHX15 DHX35 DHX37 DHX40 DHX9 DIAPH3 DIDO1 DIO3 DIP2A DIPK2A DIS3 DISP3 DKKL1 DLG2 DLG3 DLG4 DLGAP5 DLX4 DMAC2 DMAC2L DMC1 DMPK DMTF1 DMXL2 DNAAF6 DNAH3 DNAJB1 DNAJB14 DNAJB9 DNAJC17 DNAJC21 DNAJC22 DNAJC9 DNALI1 DNM2 DNMT1 DOT1L DPP3 DPY19L3 DPYSL2 DRAP1 DRC3 DRC4 DRC8 DRC9 DROSHA DSC2 DSCC1 DSN1 DSTN DTL DUSP2 DUSP28 DUT DYNC1LI2 DYNC2I2 DYNLT1 DYNLT2B DZIP1L E2F1 E2F2 E2F3 E2F6 E2F7 E2F8 EAF2 EBNA1BP2 EBP ECE1 ECHDC3 EDEM3 EEF1B2 EEF1D EEF1E1 EEF1G EEF2K EEF2KMT EEPD1 EFCAB7 EFEMP2 EFHD2 EFNA1 EFNA4 EFNA5 EGLN2 EGR1 EGR2 EGR3 EHBP1L1 EHD4 EID1 EID3 EIF1AD EIF1AX EIF2AK2 EIF2S1 EIF3B EIF3K EIF4A3 EIF4ENIF1 ELANE ELF2 ELF3 ELF4 ELK4 ELL3 EMC3 EMC6 EMC9 EME1 EML2 EMP2 ENO1 ENO3 ENOPH1 ENY2 EOLA2 EPB41 EPB41L2 EPB41L5 EPHX1 EPM2AIP1 EPOR EPPK1 EPRS1 ERBIN ERGIC3 ERI1 ERI2 ERICH4 ERLIN1 ERP29 ESCO2 ESPL1 ESPNL ESR2 ESRP2 ESRRA ESYT1 ESYT2 ETFDH ETV4 EVA1C EVI5L EWSR1 EXO1 EXOSC2 EXOSC5 EXOSC9 EZH1 EZH2 F11R FA2H FAAP20 FAAP24 FAF1 FAM111B FAM117B FAM161A FAM185A FAM76A FAM76B FAM81A FAM89B FANCB FANCC FANCD2 FANCE FANCG FANCI FANCL FANCM FARSA FASTK FBL FBXL20 FBXL3 FBXO15 FBXO17 FBXO22 FBXO30 FBXO33 FBXO36 FBXO4 FBXO45 FBXO47 FBXO5 FBXO9 FCHSD2 FDPS FDXR FEN1 FERRY3 FFAR4 FGD6 FH FHAD1 FHOD1 FICD FIRRM FIZ1 FKBP10 FKBP3 FKBP5 FKBPL FLAD1 FLCN FLII FMNL1 FMNL3 FMR1 FN3KRP FNDC8 FNIP1 FOS FOSB FOSL2 FOXA1 FOXD2 FOXF1 FOXJ1 FOXL1 FOXN2 FOXN4 FOXO3 FOXRED2 FRG2C FRMD8 FSAF1 FSCN1 FSTL3 FUS FUZ FXR2 FZD1 FZD8 G3BP1 GABARAP GABPB2 GADD45B GALE GALK1 GALNT9 GAMT GANC GAPDH GART GAS2L1 GAS6 GATA2 GATAD2A GBA1 GBX2 GCA GCDH GCH1 GCHFR GDA GDE1 GDI2 GEMIN5 GEN1 GFER GFI1B GFOD1 GGCT GGH GGPS1 GID8 GIN1 GINS2 GINS3 GINS4 GIT1 GJB2 GJB3 GK GK5 GLA GLI3 GMEB1 GMNN GMPS GNAI3 GNAL GNL3L GNPAT GOLGA8B GOLPH3 GOLT1B GON7 GORAB GORASP2 GOT1 GPANK1 GPD2 GPR108 GPR137 GPR137C GPR180 GPR3 GPRC5A GPRC5B GPRIN1 GPSM3 GRB7 GRIN2D GRK6 GRTP1 GSE1 GSK3A GSPT1 GSTZ1 GTF2A1 GTF2F1 GTPBP1 GTPBP2 GUCD1 GUSB H1-1 H1-10 H1-6 H2AC12 H2AC13 H2AC17 H2AZ1 H2AZ2 H2BC12 H2BC13 H2BC17 H2BC9 H3C1 H3C10 H3C12 H3C7 H4C1 H4C3 H4C5 H4C7 H4C9 HACD2 HACD3 HACL1 HAGHL HAS2 HAT1 HAUS1 HAUS2 HAUS4 HAUS5 HAUS7 HAUS8 HCFC1 HCN3 HCRT HCST HDAC6 HDDC3 HEATR1 HEATR6 HELLS HERC5 HES1 HES4 HEXB HEXIM2 HIBADH HIGD2B HILPDA HIRIP3 HIVEP1 HLTF HMCES HMCN1 HMG20B HMGA1 HMGA2 HMGB2 HMGCS1 HMGN2 HMOX2 HNRNPA0 HNRNPA1 HNRNPA2B1 HNRNPA3 HNRNPAB HNRNPC HNRNPD HNRNPDL HNRNPF HNRNPH1 HNRNPH2 HNRNPK HNRNPL HNRNPR HNRNPUL1 HNRNPUL2 HOMER1 HOOK1 HOOK2 HOXB6 HOXC12 HOXC13 HOXD11 HPDL HPF1 HPRT1 HSBP1 HSBP1L1 HSCB HSD11B2 HSPA14 HSPA2 HSPB6 HSPBAP1 HSPBP1 HSPD1 HSPE1 HSPH1 IARS2 IBA57 ICAM4 ICAM5 ICMT ID3 IDH2 IER2 IER5L IFI27L1 IFIH1 IFNK IFRD2 IFT25 IFT80 IGF2BP1 IGF2BP3 IGF2R IGFLR1 IGSF8 IKBKB IL17RB IL4I1 IL6ST ILF3 IMP3 IMPA2 IMPDH1 INAFM1 INAVA ING1 ING3 INHBC INKA2 INO80E INSR INSRR INTS4 INTS7 IPO9 IQCB1 IQCH IQCK IQGAP3 IRF2BP2 IRF3 IRF7 IRGQ IRS2 IRX3 IRX5 ISCA2 ISG20L2 ISOC1 ITGA2B ITGA6 ITGA7 ITGB3BP ITPKA ITPR3 ITPRIP IVNS1ABP JOSD1 JRKL JUNB JUND KANK2 KANSL1L KANSL2 KAT6B KAT7 KAT8 KATNAL1 KATNB1 KBTBD4 KCNC3 KCNH4 KCNN4 KCTD1 KCTD13 KCTD2 KCTD3 KDM6B KHDC1 KHDC4 KHDRBS1 KHK KHSRP KIAA0040 KIAA0825 KIAA0930 KIAA1586 KIF11 KIF13B KIF18A KIF22 KIF24 KIF26A KIF26B KIF2A KIF2C KIFBP KIRREL1 KITLG KLF1 KLF11 KLF12 KLF15 KLF2 KLF9 KLHDC3 KLHL15 KLHL24 KLHL26 KLHL27 KMT5C KNOP1 KNTC1 KPNA1 KPNA3 KPNB1 KREMEN2 KRI1 KYAT1 L2HGDH L3MBTL2 LAGE3 LAMA3 LAMTOR4 LAP3 LARP7 LBR LCMT2 LCN12 LDAF1 LDB1 LDHB LDHD LDLR LEF1 LEKR1 LEMD3 LENG9 LEO1 LETM1 LETM2 LETMD1 LFNG LGALS1 LHX2 LHX4 LIG1 LIME1 LIMK2 LIN37 LIN52 LIPH LMAN1 LMAN2 LMBR1L LMBRD2 LMF2 LMLN LMNA LMNB1 LNP1 LNPK LOXL2 LOXL3 LPL LPXN LRBA LRIG1 LRP5 LRR1 LRRC14 LRRC20 LRRC26 LRRC28 LRRC3 LRRC42 LRRC45 LRRC49 LRRC57 LRRC58 LRRC8A LRRCC1 LRRK1 LRTOMT LSM14B LSM4 LSM6 LTBP4 LTN1 LUC7L2 LYNX1 LYSMD4 M6PR MACO1 MAD2L1 MAD2L1BP MADD MAF1 MAFA MAFF MAMDC4 MAP2K1 MAP3K11 MAP3K14 MAP3K6 MAP4K1 MAPDA MAPK14 MAPK3 MAPK9 MARK1 MASTL MAT2A MATCAP1 MATCAP2 MATR3 MAZ MBOAT7 MCEMP1 MCL1 MCM10 MCM2 MCM3 MCM4 MCM5 MCM6 MCM7 MCM8 MCM9 MCMBP MCRIP1 MCUB MDC1 MDH1 MEA1 MECOM MED11 MED16 MED17 MED20 MED26 MED6 MEF2A MEF2B MEF2D MEIS2 MEPCE METTL15 METTL17 METTL18 METTL25B METTL2A METTL2B MEX3B MEX3C MEX3D MFAP1 MFN2 MFSD11 MFSD6 MGAT1 MGME1 MGST1 MGST3 MIA3 MICA MICU1 MIDEAS MIEF2 MIER2 MIGA2 MIS12 MKNK1 MLEC MLF1 MLH1 MLH3 MLLT6 MLXIPL MMAB MMD MMP9 MMS22L MMUT MND1 MNT MOB3B MOCOS MON1B MORC3 MORC4 MORF4L1 MORF4L2 MOSPD2 MPDU1 MPPE1 MRE11 MRGBP MROH6 MRPL11 MRPL14 MRPL17 MRPL18 MRPL22 MRPL24 MRPL27 MRPL34 MRPL36 MRPS28 MSH2 MSH3 MSH5 MSH6 MSMO1 MSRA MT1F MT2A MTA2 MTAP MTARC1 MTDH MTF2 MTFP1 MTFR1L MTG1 MTHFD1 MTMR11 MTR MTRF1L MTRFR MUC1 MUS81 MUTYH MVK MVP MYADM MYBL1 MYBL2 MYC MYH9 MYL11 MYL6 MYNN MYO10 MYO15B MYO19 MYO5C MYO9A MYO9B MYOZ3 MZT2A N4BP2 NAA40 NAA50 NAB1 NAB2 NACC2 NADK2 NADSYN1 NAF1 NAGA NAGK NAGLU NAIF1 NANP NAP1L1 NAP1L4 NAPEPLD NASP NAV1 NBPF1 NCAPD3 NCAPG2 NCAPH2 NCOA5 NCR3LG1 NDUFA11 NDUFAF7 NDUFS1 NDUFS3 NDUFS6 NEDD4 NEK11 NEK8 NEMP1 NEMP2 NENF NES NEURL1B NEURL4 NF2 NFATC2IP NFE2L1 NFIA NFIC NFKBIA NFKBIB NFKBID NFKBIL1 NFKBIZ NFYA NGRN NHLRC2 NHLRC3 NHS NIBAN1 NIBAN2 NIPA2 NIPBL NLRP14 NME6 NMRAL1 NNT NOD1 NOLC1 NOP53 NOP56 NOP58 NOXO1 NPC1 NPC2 NPHP4 NPM1 NPNT NQO2 NR1D2 NR1H3 NR2C2 NR2C2AP NR2F2 NR4A1 NRGN NRP1 NSD3 NSUN3 NT5M NTAQ1 NTMT1 NTN3 NTRK1 NUAK2 NUCB2 NUCKS1 NUCLEOLIN NUDCD1 NUDT2 NUDT21 NUDT8 NUMA1 NUMBL NUP153 NUP155 NUP160 NUP205 NUP210 NUP214 NUP58 NUP62 NUP62CL NUP88 NUP98 NUSAP1 NXN NXT1 OARD1 OAS3 OBI1 OCIAD1 ODAD3 OGA OGFOD1 OGT OIP5 OLFM1 OPA3 ORC1 ORC2 ORC3 ORC6 ORMDL1 ORMDL2 OSBPL10 OSBPL5 OSR2 OTULIN OTULINL OXCT1 OXLD1 OXR1 P2RX3 P2RX5 P3H4 P4HB PABPC4L PAGR1 PAICS PALLD PAN2 PANK2 PANX1 PAOX PAQR4 PARD6A PARP1 PARP2 PARP4 PASK PATJ PATL1 PAWR PAX6 PAXBP1 PBX3 PC PCBP2 PCGF2 PCGF6 PCLAF PCNA PCNX3 PCSK4 PDCD10 PDE4A PDE4DIP PDE8A PDHA1 PDHX PDS5A PDXP PEF1 PEG10 PELP1 PEX11B PEX2 PFAS PFKFB4 PFN1 PFN4 PGAP2 PGBD2 PHACTR4 PHETA1 PHETA2 PHF13 PHF14 PHF19 PHF20 PHF23 PHGDH PHKG2 PHLDA2 PHLDB2 PHLPP1 PHPT1 PHTF2 PHYH PI4KA PIAS1 PIBF1 PIDD1 PIGM PIGS PIGU PIGW PIK3IP1 PIK3R4 PIM1 PIMREG PIN1 PIN4 PIP4K2C PIP4P1 PIP5KL1 PKM PKMYT1 PKN3 PKP4 PLA2G12A PLAAT3 PLAGL1 PLAUR PLCB2 PLCXD1 PLD1 PLEC PLEKHG2 PLEKHH3 PLEKHJ1 PLEKHO2 PLP2 PLPBP PLSCR1 PLSCR4 PLXDC1 PLXNA2 PM20D2 PMAIP1 PMEL PMF1 PMM1 PMP22 PMS1 PMS2 PMVK PNKP PNN PNPLA8 PNRC2 PODNL1 POGLUT3 POLA1 POLA2 POLD1 POLD2 POLD3 POLE POLE2 POLE4 POLG POLQ POLR1G POLR2A POLR3K POMK POMT2 POU2F1 PPARA PPARG PPARGC1B PPAT PPCDC PPHLN1 PPIA PPL PPM1B PPM1D PPM1G PPP1CA PPP1CC PPP1R12A PPP1R12B PPP1R13L PPP1R27 PPP1R3E PPP1R7 PPP2R5A PPP4R3A PPRC1 PPWD1 PRAM1 PRC1 PRCC PRCP PRDM7 PRDX2 PRDX4 PRDX5 PRDX6 PREX1 PRIM1 PRIM2 PRIMPOL PRKCI PRKCSH PRKDC PRMT7 PRODH PROSER1 PROSER3 PRP4K PRPF38A PRPF40A PRPS1 PRR11 PRR12 PRR14L PRR5L PRRC2A PRRG4 PRRT2 PRSS16 PRSS8 PRTFDC1 PSAT1 PSENEN PSIP1 PSMA1 PSMB3 PSMC3 PSMC3IP PSMD3 PSMD7 PSME2 PSMG1 PSMG4 PTAR1 PTBP1 PTER PTGFRN PTGR3 PTH2 PTK2B PTPMT1 PTPN14 PTPN21 PTPN4 PTPN6 PTRHD1 PTX3 PUF60 PURG PWWP2A PXDC1 PXMP2 PYCR2 PYCR3 PYGO1 QSER1 QTMAN QTRT2 R3HDM1 RAB11A RAB11B RAB11FIP1 RAB11FIP2 RAB1A RAB22A RAB27A RAB33B RAB34 RAB5B RAB5C RAB8A RABEP2 RABIF RAD1 RAD21L1 RAD51 RAD51AP1 RAD51AP2 RAD51B RAD51C RAD51D RAD52 RAD54L RAD9A RAD9B RALBP1 RALGAPA2 RALY RANBP1 RANBP3 RANGRF RARA RARG RARS2 RASA2 RASSF1 RAVER1 RB1 RBBP4 RBBP7 RBBP8 RBFA RBL1 RBM14 RBM15 RBM22 RBM23 RBM34 RBM39 RBM4 RBM4B RCHY1 RCL1 RDH5 RDH8 RECQL RECQL4 REEP3 REEP6 REL RELL1 REV3L RFC1 RFC2 RFC3 RFC4 RFC5 RFWD3 RFX1 RFX2 RFXANK RGL3 RGMA RGMB RGS16 RGS2 RHBDD3 RHEB RHEBL1 RHOG RHOV RHPN1 RIBC1 RIBC2 RIC1 RIC8B RIF1 RIMOC1 RIN1 RIT1 RMDN3 RMI1 RMI2 RMND1 RNASE4 RNASEH2A RND2 RNF121 RNF135 RNF138 RNF139 RNF167 RNF168 RNF187 RNF2 RNF31 RNF34 RNF40 RNPS1 RO60 RORA RPA1 RPA2 RPAIN RPL22L1 RPL23A RPL27 RPL35 RPL36 RPL37 RPL39L RPLP2 RPP30 RPRD1B RPRD2 RPRM RPS13 RPS15A RPS19 RPS20 RPS6KA3 RPS6KA5 RRAS RRM1 RRM2 RRP7A RSPH3 RSRC2 RTEL1 RTN2 RTTN RUNDC1 RUSC1 RUSC2 S100A10 S100A13 S100A16 S100PBP SAC3D1 SACK1G SAE1 SAMHD1 SAP30L SARNP SAT2 SAXO6 SBF2 SBK1 SCAF1 SCAF11 SCARA3 SCMH1 SCML1 SCO2 SDC2 SDC4 SEC14L1 SEC22A SEC22C SEC24A SECISBP2 SECTM1 SEH1L SELENOH SELENOI SELENOW SEMA5A SEMA6B SENP1 SENP3 SENP8 SERBP1 SERF2 SERPINI1 SERTAD1 SERTAD4 SETD1B SETD7 SETX SEZ6L2 SF1 SF3A2 SF3A3 SF3B3 SFI1 SFN SFPQ SFR1 SFXN2 SFXN5 SGCE SGK3 SGMS1 SGSM1 SH2B1 SH2D3A SH2D3C SH3GL1 SH3GL2 SHARPIN SHBG SHC3 SHCBP1 SHKBP1 SHQ1 SIGMAR1 SIK2 SIN3A SINHCAF SIPA1 SIRT2 SIRT5 SIVA1 SIX2 SKA2 SKIC3 SKP2 SLBP SLC10A3 SLC12A4 SLC16A1 SLC16A13 SLC1A3 SLC1A4 SLC1A5 SLC20A1 SLC22A4 SLC25A11 SLC25A14 SLC25A25 SLC25A28 SLC25A29 SLC25A3 SLC25A36 SLC25A40 SLC25A42 SLC25A45 SLC25A5 SLC25A51 SLC26A8 SLC27A2 SLC27A5 SLC29A1 SLC2A1 SLC2A4 SLC2A4RG SLC2A8 SLC35A5 SLC35D4 SLC35G6 SLC35H1 SLC36A4 SLC38A1 SLC38A2 SLC39A1 SLC39A14 SLC3A2 SLC45A4 SLC46A1 SLC47A2 SLC49A4 SLC66A1 SLC6A9 SLC7A1 SLC7A6OS SLC9A5 SLF1 SLF2 SLX9 SMAD2 SMAD6 SMAD7 SMC1A SMC1B SMC2 SMC3 SMC4 SMC5 SMC6 SMCHD1 SMCO4 SMCR8 SMG6 SMIM14 SMIM7 SMS SMURF2 SMYD2 SMYD4 SNAP23 SNAP29 SNAPC2 SNAPIN SNIP1 SNRK SNRNP25 SNRNP70 SNRPA SNRPA1 SNRPB SNRPC SNRPD1 SNRPD3 SNRPE SNRPG SNU13 SNX1 SNX15 SNX24 SNX5 SOAT1 SOCS1 SOCS4 SON SORBS3 SOX12 SOX13 SP1 SP100 SP2 SP5 SPACA9 SPAG4 SPAG5 SPATA33 SPATS2 SPC24 SPC25 SPCS2 SPECC1 SPEF1 SPEN SPG11 SPIDR SPINDOC SPIRE1 SPOP SPPL2A SPRED1 SPTBN1 SPTBN4 SPTLC2 SQOR SQSTM1 SREBF1 SREBF2 SREK1IP1 SRF SRP54 SRP9 SRPK3 SRR SRRM1 SRRT SRSF1 SRSF10 SRSF2 SRSF7 SS18 SSBP3 SSMEM1 SSRP1 ST3GAL1 ST7 STAG1 STAG2 STAT3 STIL STK17A STK26 STK35 STKLD1 STMN1 STMN3 STRADA STRN STX10 STX3 SUCO SUMO1 SUMO2 SUPT16H SURF4 SUV39H1 SUZ12 SVIP SYCE2 SYDE1 SYNCRIP SYNE2 SYNGAP1 SYNGR4 SYPL1 SYT1 SYTL4 TADA1 TADA2A TAF1 TAF1A TAF5 TAF6 TAGLN2 TAOK2 TARS1 TASOR TAX1BP3 TBC1D10B TBC1D10C TBC1D14 TBC1D15 TBC1D8 TBCA TBCD TBX10 TBX20 TBX3 TBXA2R TCAF1 TCEA1 TCF19 TCF3 TCF7 TCHP TCIRG1 TCOF1 TCP1 TEAD1 TEAD2 TEAD4 TELO2 TERF1 TEX10 TEX14 TEX2 TEX264 TEX9 TFAP4 TFB2M TFDP1 TFRC TGOLN2 THAP10 THAP5 THAP6 THAP8 THAP9 THEM6 THOC1 TIAM1 TICRR TIFA TIGD3 TIGD5 TIMELESS TIMM21 TIMM44 TIMM8A TIPIN TK1 TLCD1 TLCD2 TLE1 TLE3 TLK1 TM9SF1 TMED1 TMEM106C TMEM107 TMEM109 TMEM11 TMEM116 TMEM126B TMEM138 TMEM139 TMEM143 TMEM14B TMEM18 TMEM185B TMEM187 TMEM200B TMEM205 TMEM209 TMEM230 TMEM258 TMEM259 TMEM268 TMEM38A TMEM38B TMEM39B TMEM41B TMEM51 TMEM60 TMEM62 TMEM63B TMEM65 TMEM74 TMEM87A TMEM97 TMPO TMSB4X TMUB1 TMUB2 TMX1 TNC TNFAIP8 TNFRSF11A TNFRSF1A TNFSF13 TNIK TNK2 TNPO2 TNS2 TNS4 TOE1 TOM1L2 TOMM70 TONSL TOP2A TOP3A TOP6BL TOPBP1 TOR1AIP1 TOR1AIP2 TOR3A TOR4A TOX2 TP53 TPD52L2 TPM3 TPRA1 TRA2A TRA2B TRAPPC6B TRAPPC9 TREX1 TRIB1 TRIM25 TRIM26 TRIM35 TRIM37 TRIM41 TRIM44 TRIM45 TRIM56 TRIM59 TRIP10 TRIP12 TRIQK TRMO TRMT112 TRMT2A TRMT2B TRMT6 TRMU TRNAU1AP TROAP TRPM7 TSEN34 TSEN54 TSHZ1 TSLIG1 TSPAN3 TTBK2 TTC14 TTC23 TTC23L TTC32 TTC33 TTC7A TTC9C TTI1 TTLL4 TTLL7 TTPA TUBA1B TUBB TUBB4B TUBB6 TUBGCP4 TUSC1 TUT1 TWSG1 TXNDC16 TXNDC5 TYMP TYMS TYRO3 U2AF1L4 U2AF2 UACA UBA2 UBAP2 UBB UBC UBE2B UBE2D3 UBE2I UBE2Q1 UBE2T UBE2V2 UBL4A UBL7 UBLCP1 UBP1 UBR7 UCHL5 UCK2 UCP2 UFD1 UGGT1 UGT8 UHRF1 ULBP3 UMPS UNC119 UNC45A UNC45B UNG UPF3B UPP1 USF1 USF3 USP1 USP11 USP13 USP14 USP3 USP30 USP32 USP37 USP42 USP43 USP49 USP5 USP53 UTP23 UVRAG UXT VASH2 VASP VAT1 VCF2 VEGFA VEPH1 VEZT VKORC1 VMAC VPS26B VPS29 VPS35 VPS35L VPS37A VPS41 VRK2 VSTM2A WARS2 WASF2 WBP2NL WDHD1 WDPCP WDR36 WDR38 WDR45B WDR53 WDR62 WDR74 WDR76 WDR97 WEE1 WFIKKN1 WLS WNT16 WRAP53 WRN WTAP WWTR1 XKR5 XPO1 XRCC2 XRCC3 XRCC5 XRN2 XRRA1 YAF2 YAP1 YARS1 YBX1 YBX2 YEATS4 YJU2 YME1L1 YPEL1 YTHDF1 ZAR1L ZBTB11 ZBTB14 ZBTB20 ZBTB22 ZBTB35 ZBTB4 ZBTB42 ZBTB45 ZBTB5 ZC2HC1C ZC3HAV1 ZCCHC2 ZCCHC8 ZCRB1 ZCWPW1 ZDHHC12 ZDHHC23 ZFP36 ZFP36L1 ZFP62 ZFP91 ZFPL1 ZFYVE19 ZFYVE21 ZFYVE26 ZFYVE27 ZGRF1 ZHX1 ZMAT1 ZMYND10 ZMYND19 ZNF101 ZNF143 ZNF160 ZNF180 ZNF184 ZNF214 ZNF217 ZNF219 ZNF250 ZNF260 ZNF267 ZNF34 ZNF367 ZNF408 ZNF417 ZNF428 ZNF438 ZNF451 ZNF48 ZNF480 ZNF496 ZNF503 ZNF519 ZNF524 ZNF543 ZNF566 ZNF57 ZNF575 ZNF576 ZNF598 ZNF628 ZNF670 ZNF672 ZNF687 ZNF688 ZNF691 ZNF692 ZNF696 ZNF700 ZNF766 ZNF774 ZNF782 ZNF784 ZNF808 ZNF83 ZNF845 ZNF846 ZNF860 ZNFX1 ZNHIT3 ZNRF2 ZP3 ZRANB3 ZSCAN29 ZWINT
